Gene lists read by software from the paper's tables and supplementary files (Rummagene). Names were converted to human gene symbols, whatever the organism studied; row order is not kept.

Genes (100): ACAD11 ACTA1 ACTB ACTBL2 ACTN2 ACTN3 ACTN4 AHCY ALDOA ANXA2 AP3S1 APC ARF3 ATP5F1A ATP5F1B ATP6V1B2 BAG6 BRD1 C3 CDH1 CEP170B CKM CKMT2 DOCK9 DSP EEF1A1 EEF2 EIF4A1 ERGIC3 FGD5 FHIP1A FRAS1 GAPDH GAPDHS GNAS H4C1 HSP90AA1 HSP90AB1 HSP90B1 HSPA1L HSPA8 HTT IDH2 IPO4 JUP KDM4A KRT14 LMLN MAP4 MCUR1 MGAT3 MUC16 MYH3 MYH6 MYL1 MYL11 NFATC1 NOP56 NPEPL1 NPRL3 P4HB PAPLN PDE8A PKM PKP1 PLEKHA8 PRPF8 PSAT1 PSMC1 PSMC5 PSMD14 RAB2A RAB6A RAB7A RAN RBMX2 RPL30 RPS13 RPS14 RPS28 RPS3 RPS8 RUVBL2 S100A16 SCN2A SCRIB SERINC3 SFN SHROOM3 SLC25A5 TAF15 TF TH TMEM128 TUBA1B TUBB4B UTP20 VCP VPS51 YWHAE
Column: ioaf101.nxml-Table_1-Protein_Symbol

Genes (27): AHCY ALDOA ANXA2 ARF3 ATP5F1A ATP5F1B ATP6V1B2 C3 EEF1A1 HSP90AA1 HSP90AB1 IDH2 KRT14 MAP4 NPEPL1 P4HB PKM RPL30 RPS8 SFN SLC25A5 TAF15 TF TUBA1B TUBB4B VCP YWHAE
Column: supplemental_table_7_ioaf101.docx-0-Protein_Symbol

Paper: PMC12527294
